Gene lists read by software from the paper's tables and supplementary files (Rummagene). Names were converted to human gene symbols, whatever the organism studied; row order is not kept.

Genes (5): VEGFA MMP3 IL6 CCL2 CXCL9
Column: fimmu-14-1202160.nxml--Molecule; fimmu-14-1202160.pdf-9-Molecule
Caption: early response to tocilizumab therapy (108). But these results have not been reproduced yet. **Table 4**  Exploratory biomarker in polymyalgia rheumaticaHemoglobinMCP-1VEGFMMP3CXCL9IL-6GammaglobulinsSerum IL-6R

Genes (9): PRTN3 CCL2 CRP ESR1 SERPINA1 VEGFA MMP9 MMP3 CHI3L1
Column: fimmu-14-1202160.pdf-8-Molecule

Paper: PMC10313393
